Paper: PMC6103698
Source: Rummagene, which extracts columns of genes from supplementary tables. Genes are given as human symbols even where the study used another organism, and not in the table's order.

Column: kaup-14-08-1474992-s001.docx-2-Unnamed_0
Caption: Supplemental Material
Genes (5): ACTB, HMOX1, NQO1, SQSTM1, VPS52
